Paper: PMC3542186
Source: Rummagene, which extracts columns of genes from supplementary tables. Genes are given as human symbols even where the study used another organism, and not in the table's order.

Column: 1471-2105-13-212-S3.pdf-0-Unnamed_0; 1471-2105-13-212-S3.pdf-1-Unnamed_0; 1471-2105-13-212.nxml--Unnamed_0
Caption: we divided the data set into a training set (65%) and a test set (**3**)  Additional file 3Table S2. Test set used for assessment of the proteochemometric models  Click here for file
Genes (5): HDAC2, HDAC4, HDAC6, HDAC8, HDAC7

Column: 1471-2105-13-212.nxml--Localization; 1471-2105-13-212.nxml--Protein
Caption: calculated pairwise structure identities of the five selected proteins and obtained five descriptors (Table **10**)  Five protein structure similarity descriptors of HDAC2, 4, 6, 7 and 8HDAC2Class IHDAC8Class IIaHDAC4HDAC7Class IIbHDAC6
Genes (11): HDAC11, HDAC3, HDAC7, HDAC8, HDAC5, HDAC1, HDAC4, HDAC6, HDAC10, HDAC9, HDAC2
